Source: Rummagene, which extracts columns of genes from supplementary tables. Genes are given as human symbols even where the study used another organism, and not in the table's order.

Genes (13): CCL1, TLR3, CCL19, CCL4, IFIH1, IFNG, STAT1, IRF1, CDKN1A, CSF2RB, C1R, TRIM25, C1S
Column: main.nxml-Table_2-Primers

Paper: PMC11810829
